Source: Rummagene, which extracts columns of genes from supplementary tables. Genes are given as human symbols even where the study used another organism, and not in the table's order.

Genes (58): ADAM23, C2orf80, C6, C7, C9, CARD6, CCNYL1, CD28, CEP83, CHD1, CMKLR2, CNTN3, CPO, CRADD, CREB1, CRYGA, CRYGB, CRYGC, CTLA4, DAB2, DYTN, EEA1, EGFLAM, FASTKD2, FYB1, FZD5, ICOS, INO80D, KLF7, LIFR, MAP2, MDH1B, METTL21A, MROH2B, MRPL42, NDUFS1, NRP2, NUDT4, OSMR, PARD3B, PDZRN3, PIKFYVE, PLEKHG7, PLEKHM3, PLXNC1, PPP4R2, PRKAA1, PTGER4, PTH2R, RAPH1, RGMB, RICTOR, SOCS2, TMCC3, TTC33, UBA52, UNC80, ZDBF2
Column: 12864_2017_3982_MOESM13_ESM.xlsx-transcription_factors_in_upstre-Unnamed_2
Caption: may be attributed to differences among individual animals rather than breed type (Additional file **13**)  Transcription factor binding site analysis using the MATCH programme. (XLSX 41 kb)

Genes (52): ADAM23, C2orf80, C6, C7, C9, CARD6, CCNYL1, CD28, CHD1, CHL1, CMKLR2, CNTN3, CPO, CRADD, CREB1, CRYGA, CRYGB, CRYGC, CTLA4, DAB2, DYTN, EGFLAM, FASTKD2, FYB1, FZD5, ICOS, IDH1, INO80D, KLF7, LIFR, MAP2, MDH1B, METTL21A, MROH2B, NDUFS1, NRP2, OSMR, PARD3B, PDZRN3, PIKFYVE, PLEKHM3, PLXNC1, PPP4R2, PRKAA1, PTGER4, PTH2R, RAPH1, RGMB, RICTOR, SOCS2, TTC33, ZDBF2
Column: 12864_2017_3982_MOESM8_ESM.xlsx-Sheet7-Associated_Gene_Name
Caption: and 26 microRNAs were identified in the candidate regions for mastitis resistance (Additional file **8**)  Genes located in the candidate genomic regions for mastitis resistance in Chios sheep. (XLSX 15 kb)

Genes (51): ADAM23, C2orf80, C6, C7, C9, CARD6, CCNYL1, CD28, CEP83, CHD1, CMKLR2, CNTN3, CPO, CRADD, CREB1, CTLA4, DAB2, EEA1, EGFLAM, FASTKD2, FYB1, FZD5, ICOS, IDH1, KLF7, LIFR, MAP2, MDH1B, METTL21A, MROH2B, MRPL42, NDUFS1, NRP2, NUDT4, OSMR, PARD3B, PDZRN3, PIKFYVE, PLEKHG7, PLEKHM3, PLXNC1, PPP4R2, PRKAA1, PTGER4, PTH2R, RGMB, RICTOR, SOCS2, TMCC3, TTC33, ZDBF2
Column: 12864_2017_3982_MOESM15_ESM.xlsx-Sheet1-Gene_name
Caption: lines as extracted from the two sheep transcriptomic atlases are presented in Additional file **15**  Expression levels of genes located in the candidate regions for mastitis resistance identified in Chios sheep. The gene expression levels presented here are across all the body tissues and cell lines, as extracted from the two (BFxT and Texel) sheep transcriptomic atlases. Details on the expression profile of each gene across the transcriptomic atlas are also provided. (XLSX 71 kb)

Paper: PMC5559839
